Paper: PMC10579241
Source: Rummagene, which extracts columns of genes from supplementary tables. Genes are given as human symbols even where the study used another organism, and not in the table's order.

Column: 41598_2023_Article_44753.nxml--Gene
Caption: using the Rotor-Gene Q system (Qiagen Company). A 25 µL reaction mixture consisted of **1**  Primers sequence used for qRT-PCRPALB2CDKN2ABRCA1BRCA2EGFRKRASTP53FASNβ-actin
Genes (8): BRCA1, BRCA2, CDKN2A, EGFR, FASN, KRAS, PALB2, TP53
